Paper: PMC8261504 (part 103 of 183)
Source: Rummagene, which extracts columns of genes from supplementary tables. Genes are given as human symbols even where the study used another organism, and not in the table's order.

Column: ADVS-8-2101458-s006.xlsx-S_Table_8_1_TCGA-Unnamed_66
Caption: Supporting Table 8.1  Click here for additional data file
Genes (1704): AARS1, AASS, ABCB1, ABCC3, ABCC6, ABHD12, ABHD15, ABHD3, ABLIM1, ACAA2, ACAD8, ACADM, ACAN, ACAP2, ACAT2, ACD, ACKR3, ACLY, ACP5, ACSL3, ACTB, ACTL6B, ACTN4, ACTR2, ACTR6, ACVR1C, ACY1, ADAM20, ADAR, ADCY1, ADCY3, ADCY6, ADCY7, ADCY8, ADD1, ADGRL2, ADH6, ADIPOQ, ADIPOR2, ADIRF, ADM, ADRB3, AEBP1, AEN, AFF4, AFG3L2, AFP, AGO2, AGPAT1, AHCY, AHNAK, AIRIM, AJUBA, AK1, AK2, AKAP12, AKAP17A, AKAP8, AKIRIN1, AKR1C2, AKR7A3, ALCAM, ALDH1A1, ALDH1A2, ALDH3A2, ALDH4A1, ALDH7A1, ALDH9A1, ALDOA, ALDOC, ALG10B, ALMS1, ALYREF, AMHR2, AMN1, AMPH, ANAPC1, ANGPT1, ANGPT2, ANKRD13D, ANKRD27, ANKRD52, ANXA2, ANXA4, AOC3, AP1S1, AP1S3, AP3B1, APAF1, APBA2, APC, APEX1, APOBEC3B, APOE, APOF, APOH, APP, APRT, AQP5, AQR, AR, AREG, ARF4, ARFIP1, ARHGAP18, ARHGAP5, ARHGDIB, ARHGEF37, ARHGEF4, ARL6IP1, ARL8A, ARRDC1, ARSA, ASAH2B, ASL, ASNS, ASPH, ASPM, ASS1, ATG10, ATP1A2, ATP2A1, ATP2A3, ATP5ME, ATP5PB, ATP5PF, ATP6V0B, ATP6V1B2, ATP6V1E1, ATP6V1F, ATP7A, ATR, ATXN10, ATXN7, AURKA, AVEN, AXL, B3GNT4, B4GALT6, BAMBI, BAX, BBOF1, BBS12, BBX, BCL11A, BCL2L1, BCL7A, BCLAF3, BGLAP, BHLHE23, BHLHE40, BICD2, BID, BIRC2, BLCAP, BLNK, BLVRA, BMP1, BMP2K, BMP6, BMPER, BOC, BOK, BPGM, BRF2, BSG, BSX, BTRC, BUB1B, BZW1, C16orf89, C1QA, C1QBP, C1QC, C1S, C2CD4A, C3, C4BPB, C5AR1, C5orf34, C8B, CA10, CA12, CA4, CAB39, CABIN1, CACNA1A, CACNA1E, CACNG4, CALCA, CALCOCO1, CALCR, CALCRL, CALD1, CALM3, CALML5, CAPN7, CAPZA2, CARD10, CASP3, CASP6, CASP7, CASP8, CASP9, CAV3, CAVIN1, CAVIN3, CBLC, CBR1, CCBE1, CCDC107, CCDC121, CCDC163, CCDC169, CCDC38, CCDC69, CCDC88A, CCK, CCL2, CCL23, CCL24, CCL27, CCL3, CCN1, CCNA2, CCNB1IP1, CCNB2, CCND1, CCND2, CCNE2, CCNH, CCNI, CCR7, CCT4, CCZ1, CD2, CD24, CD3D, CD3G, CD4, CD40LG, CD44, CD47, CD74, CD80, CD8B, CD9, CDC123, CDC20, CDC25A, CDC25C, CDC27, CDC42EP3, CDC45, CDC6, CDC73, CDCA2, CDCA8, CDH17, CDIN1, CDK1, CDK14, CDK4, CDK5R2, CDKN1A, CDKN1B, CDKN1C, CDKN3, CDO1, CDX4, CEBPA, CEBPD, CEBPG, CELA3A, CEP295, CEP70, CERS6, CFP, CGAS, CHCHD2, CHFR, CHGB, CHKA, CHML, CHRM2, CHRM4, CHRNG, CHST15, CHST2, CHSY3, CIDEC, CIMAP3, CIP2A, CKB, CKMT1B, CKS1B, CLCF1, CLCN6, CLDN16, CLDN6, CLDN9, CLEC16A, CLEC4C, CLNS1A, CLOCK, CLSTN1, CLU, CLXN, CMC2, CMTM2, CNEP1R1, CNOT10, CNTNAP2, COBL, COL11A2, COL14A1, COL1A2, COL21A1, COL24A1, COL4A5, COL4A6, COL6A1, COL7A1, COL8A2, COPS5, COQ8A, CORIN, COTL1, COX6A2, COX7A2L, COX8A, COXFA4, CP, CPLANE1, CPN2, CPNE7, CRH, CRIP1, CRISP2, CRKL, CRLF3, CRTC3, CRY1, CS, CSDC2, CSDE1, CSF1R, CSF2, CSF3, CSGALNACT2, CSK, CSN2, CSNK1A1, CSRP1, CSRP3, CST6, CSTA, CSTPP1, CTBP2, CTDSPL2, CTHRC1, CTNS, CTSH, CUTA, CX3CL1, CXCL1, CXCL14, CXCL2, CXCL5, CXCL8, CXCR4, CYB561, CYB5A, CYB5R3, CYCS, CYLC1, CYLD, CYP26C1, CYP27B1, CYP2C19, CYP2F1, CYP4A11, CYP4F3, CYP7B1, CYRIA, CYTH1, CYTIP, DAAM1, DAG1, DAPK2, DCLRE1B, DCX, DDIT3, DDR1, DDX10, DDX19A, DDX52, DENND2D, DENND4B, DENR, DEPDC1, DGCR6, DGKQ, DHFR, DHRS3, DHX33, DIABLO, DIRAS1, DLX2, DMAC2, DMGDH, DMKN, DMXL1, DMXL2, DNAJA2, DNAJA4, DNAJB2, DNAJB5, DNAJC10, DNAJC3, DNASE2B, DNM1, DNM3, DOK1, DOK5, DPH3, DPP7, DPPA3, DRAM1, DRD2, DST, DTL, DTX3L, DUSP1, DUSP14, DUSP2, DUSP22, DUSP5, DUSP6, DYNC1I1, DYNLL1, E2F3, E2F5, EBAG9, EBPL, ECHS1, EDEM1, EDN2, EDNRA, EDNRB, EEF1A1, EFCAB6, EFEMP1, EFHD1, EFNA1, EFNA3, EFNB1, EFS, EFTUD2, EGFL7, EGFR, EGLN3, EGR2, EIF1B, EIF2AK3, EIF2S1, EIF3A, EIF4A3, EIF4B, EIF4EBP1, ELF3, ELK3, ELOVL7, EMP1, EMSY, ENC1, ENDOD1, ENOX1, ENTPD3, EOMES, EPCAM, EPHB4, EPO, EPYC, ERCC5, ERG, ERH, ERICH1, ERP44, ESAM, ESRRA, ESYT1, ETF1, ETFBKMT, ETFDH, ETNK1, ETS2, ETV7, EXOC6, EXOSC2, EXOSC9, EYA1, EYA2, EYA4, EZR, FAAP20, FABP4, FADS1, FADS2, FAM110B, FAM117B, FAM169A, FAM3C, FAM76B, FANCA, FAS, FASTK, FBP1, FBP2, FBXL7, FBXO3, FBXO9, FCRL2, FDFT1, FERRY3, FEV, FEZ2, FEZF1, FGB, FGF18, FH, FHL1, FIP1L1, FITM2, FJX1, FKBP5, FLAD1, FLNB, FLT3LG, FMO3, FN1, FNDC3A, FOS, FOXD3, FOXE1, FOXK2, FOXN3, FOXO3, FPR2, FRAT2, FST, FSTL1, FUT1, FXYD2, FZD1, FZD2, FZD5, FZR1, G0S2, G3BP1, G6PD, GABARAPL1, GABBR1, GABRB1, GADD45A, GADD45B, GAL, GALNT1, GAMT, GAPVD1, GART, GAS6, GAST, GATA2, GBP3, GBP7, GCA, GCGR, GCHFR, GCNT2, GCSAM, GCSH, GDF15, GDI1, GET3, GGCX, GGT7, GHITM, GHR, GIGYF2, GJA1, GJB1, GJC1, GLCCI1, GLI3, GLS, GLTP, GLUD1, GLUD2, GM2A, GMIP, GNAI2, GNB3, GNG12, GNG13, GNG8, GNPDA1, GNPTAB, GOLGA4, GOLIM4, GPAT4, GPC5, GPCPD1, GPD1, GPM6A, GPN1, GPRASP3, GPRC5B, GPSM2, GPX1, GRB14, GREM1, GRIA2, GRIK2, GRK4, GRK5, GRM1, GRP, GSK3A, GSN, GSS, GSTA1, GSTA4, GSTM1, GSTM4, GTF2H1, GTF2H4, GTPBP6, GUK1, GYG1, H2AC11, H2AC20, H2AX, H2BC14, H2BC15, H2BC26, H3C11, H4C12, H4C3, H4C4, H4C8, HAAO, HACD1, HACL1, HAGH, HAT1, HAUS5, HBEGF, HBP1, HDAC1, HDAC11, HELZ2, HERPUD1, HEXA, HEXB, HHLA2, HIBADH, HIC2, HIGD1A, HIP1R, HIVEP3, HLA-B, HLA-DMB, HLA-DPB1, HLA-DQB1, HLA-DRB1, HLA-DRB5, HMGA2, HMGB1, HMGB3, HMGCL, HMGCS1, HMGN5, HMMR, HNRNPC, HNRNPH2, HOOK1, HOXA9, HOXC6, HPGD, HPRT1, HRAS, HS3ST2, HSD17B11, HSD17B8, HSF2, HSP90AA1, HSPA14, HSPA4, HSPA6, HSPB1, HSPH1, HTRA3, HYAL2, IBTK, ICAM1, ICMT, ID2, IDH2, IDI1, IDS, IER2, IER3, IFI30, IFIT3, IFNA1, IFNA2, IFNE, IFRD2, IFT74, IGF1, IGF1R, IGFBP2, IGFBP4, IGFBP5, IGFBP6, IL12A, IL13, IL13RA1, IL13RA2, IL15RA, IL18RAP, IL1A, IL21R, IL2RA, IL2RG, IL5, IL6R, IL7, INHBA, INPP4B, INPP5A, INPP5D, INPP5F, IQGAP1, IQGAP3, IRF4, IRF9, IRGQ, IRS1, IRX1, ISCU, ISG15, ISG20, ISL1, ISYNA1, ITGA10, ITGA2B, ITGA3, ITGA5, ITGA6, ITGA8, ITGAM, ITGAV, ITGB3, ITIH1, ITIH5, ITM2A, ITPR2, ITSN2, JAK1, JAK2, JAML, JKAMP, JMJD8, JRKL, JTB, JUND, KAT2B, KBTBD11, KCNAB1, KCNJ11, KCNJ4, KCNK10, KCNK3, KCNK6, KCTD10, KCTD11, KDM4B, KDM5A, KGD4, KHDRBS1, KIAA0040, KIAA1549L, KIF11, KIF13B, KIF2C, KLF4, KLF7, KLF9, KLHDC9, KLHL40, KLHL41, KLK3, KLKB1, KLRK1, KNL1, KPNA4, KPNB1, KRAS, KRT12, KRT14, KRT18, KRT24, KRTAP15-1, KSR1, LAMA5, LAMB3, LAMC1, LAMP3, LARGE1, LARS2, LATS2, LBR, LCE3C, LCK, LCN2, LDHA, LDHAL6B, LETMD1, LGMN, LIF, LIG1, LILRA1, LILRB1, LIMD2, LIMS1, LIPG, LIPH, LITAF, LMNB1, LMO2, LMTK1, LPCAT3, LPP, LRP8, LRPPRC, LRRC8C, LRRK2, LRRN1, LSM5, LTBP1, LTBP4, LUC7L3, LXN, LY6G6C, LYL1, LYN, LYVE1, M6PR, MACF1, MAD2L1BP, MADD, MAFA, MAFB, MAFK, MAGED2, MAL2, MAML1, MAML2, MAN1A1, MAN1C1, MAOA, MAP1LC3B, MAP2K1, MAP2K2, MAP2K3, MAP2K4, MAP3K7, MAP3K8, MAP4K1, MAP9, MAPK1, MAPK14, MAPK3, MAPK6, MAPK8, MAPK9, MAPKAPK2, MARK2, MAST4, MATK, MATN2, MBNL2, MBNL3, MBTPS1, MCL1, MCM5, MCM6, MCRIP1, MCTP2, MDFIC, MDM2, MDM4, MDN1, MECOM, MECP2, MED13L, MED6, MEIS1, MEOX2, MET, METAP2, METRN, METTL3, METTL4, MEX3C, MFAP3, MGARP, MIA3, MICAL1, MICB, MIS18BP1, MISO1, MITF, MKRN1, MLIP, MLPH, MLXIP, MLYCD, MMD, MMP1, MMP16, MMP9, MN1, MNS1, MNT, MPEG1, MPG, MPHOSPH10, MPV17, MRE11, MRPL23, MRPL4, MSH2, MSLN, MSN, MSX2, MT1F, MT2A, MTMR4, MTMR6, MTRFR, MTUS1, MUSTN1, MXRA7, MYBL2, MYC, MYCBP2, MYD88, MYEF2, MYL11, MYLK, MYO6, MYO9B, MYOF, NAB2, NAE1, NAMPT, NAT1, NBAS, NCAPD3, NCDN, NCF4, NCOA3, NCR3, NDE1, NDEL1, NDRG1, NDUFA2, NDUFA9, NDUFB8, NDUFC1, NDUFC2, NEFH, NEFL, NELL2, NEMP1, NES, NFATC1, NFATC2, NFATC3, NFIB, NFIL3, NFIX, NFKB2, NFKBIA, NFKBIB, NFKBIE, NFKBIZ, NFYC, NGF, NGFR, NHLH1, NHLRC1, NHLRC3, NID2, NINJ2, NIPA2, NISCH, NLRP1, NME2, NMT1, NNMT, NOG, NOLC1, NOP56, NOTCH3, NPAS2, NPBWR1, NQO1, NR3C1, NR4A1, NREP, NRG4, NRIP1, NRK, NRP1, NRSN1, NSD2, NSG1, NT5E, NT5M, NTM, NTRK2, NUBPL, NUCB2, NUF2, NUP107, NUP35, NUP37, NUP58, NUP88, NUPR1, NXT2, OASL, OAZ3, ODAM, OGFR, OLFML2A, OLIG1, OPTN, OR51B5, OR52J3, OR6B1, ORAI3, ORC5, OXCT1, P4HA1, PA2G4, PACRGL, PAK5, PALM2AKAP2, PANK1, PANK3, PAPPA, PARD6A, PARN, PARP1, PARP12, PARVA, PBLD, PBX1, PBX3, PCDHB15, PCLAF, PCNA, PCP4, PCSK5, PDE10A, PDE1A, PDE3A, PDE4D, PDGFA, PDGFD, PDHX, PDK2, PDK4, PDP1, PDS5B, PDZD2, PDZD8, PDZK1, PDZK1IP1, PEBP1, PECAM1, PEG10, PENK, PERP, PEX11A, PEX11B, PFDN4, PFDN5, PFKFB3, PFKM, PFN1, PGAM1, PGAP1, PGC, PHACTR2, PHB2, PHEX, PHF11, PHOSPHO1, PI3, PIAS2, PIEZO1, PIK3AP1, PIK3C3, PIK3CA, PIK3CG, PIK3R1, PIK3R2, PIK3R3, PIP4K2A, PIP5K1C, PKHD1L1, PKIB, PKIG, PKM, PKN2, PKN3, PKP2, PLA2G4E, PLAT, PLBD1, PLCB2, PLCG2, PLCZ1, PLD3, PLEK2, PLEKHH1, PLEKHO1, PLIN1, PLIN2, PLIN4, PLK1, PLOD2, PLPBP, PLPP3, PLS1, PLS3, PLTP, PMAIP1, PMP2, PNN, PNP, PNPLA6, PNRC1, POFUT2, POLA1, POLD1, POLD2, POLE2, POLH, POLR1C, POLR1F, POLR2D, POLR2F, POLR2I, POLR2J, POLR2K, POLR2L, PON2, PORCN, POSTN, POU2F1, POU4F1, PPIG, PPM1G, PPP1R12A, PPP1R13B, PPP1R14B, PPP1R15A, PPP1R3C, PPP2CA, PPP2R1A, PPP2R5B, PPP3CA, PRDM1, PRDM16, PRDX2, PREPL, PRF1, PRIM2, PRKAA1, PRKACA, PRKACG, PRKAG1, PRKCD, PRKCG, PRKCH, PRKCI, PRKCZ, PRKDC, PRLHR, PRM1, PROS1, PRPF38A, PRPF4, PRUNE2, PSAP, PSIP1, PSMA3, PSMA5, PSMB2, PSMB4, PSMB6, PSMB9, PSMC1, PSMC2, PSMC3IP, PSMC4, PSMC5, PSMC6, PSMD10, PSMD11, PSMD2, PSMD6, PSME1, PSME2, PTCH1, PTEN, PTGDS, PTGER2, PTGER4, PTGIR, PTGS2, PTK2, PTMA, PTPN14, PTPN20, PTPN9, PTPRF, PTPRJ, PTPRM, PTX4, PXDC1, PYY, QDPR, RAB12, RAB13, RAB25, RAB31, RAB32, RAB36, RAB4A, RABEP2, RAC1, RAC2, RAD1, RAD50, RAD54L2, RAG1, RALGDS, RALGPS2, RANBP6, RAP1GAP, RAP1GAP2, RASA4, RASGRF2, RASIP1, RB1, RBBP8, RBBP9, RBL1, RBM10, RBMX, RBPJ, RCE1, RCL1, RDH5, REC8, RECQL5, RELA, RETREG1, REXO2, RFC1, RFC5, RFNG, RGCC, RGMB, RGS10, RGS17, RGS2, RGS4, RHOF, RHOG, RIPK2, RIPK4, RIPOR2, RLN3, RMI1, RMND5B, RNASE3, RNASE4, RNF125, ROM1, RPA2, RPA3, RPF1, RPGR, RPL12, RPL13A, RPL17, RPL18, RPL19, RPL21, RPL22, RPL26L1, RPL29, RPL36, RPL39, RPN1, RPP25, RPS14, RPS2, RPS24, RPS27A, RPS28, RPS3A, RPS6KA1, RPS6KA3, RPS6KB1, RRAD, RRBP1, RRM2, RSPO2, RSRP1, RUNX1T1, RYBP, RYR3, S100A9, SACK1D, SACK1F, SACS, SALL2, SATB1, SBNO2, SCD, SCGB1D2, SCLY, SCRG1, SCRN1, SCTR, SCYL1, SDR16C5, SEC14L1, SEC24D, SECISBP2, SEMA3D, SEMA3E, SEMA4B, SEMA7A, SENP6, SERBP1, SERPINA4, SERPINB2, SERPINE1, SERPINF2, SERPINH1, SERPINI1, SESN2, SETD3, SETD7, SF1, SFI1, SFMBT1, SFMBT2, SFN, SGCD, SGMS2, SGO2, SGPP2, SH2B2, SH3GLB1, SHC1, SHC3, SHMT2, SIPA1, SKAP1, SLC16A1, SLC16A14, SLC16A3, SLC16A4, SLC19A2, SLC1A4, SLC1A5, SLC20A1, SLC22A16, SLC22A2, SLC22A4, SLC23A1, SLC25A17, SLC25A44, SLC26A2, SLC27A2, SLC29A2, SLC2A1, SLC2A4, SLC33A1, SLC35B1, SLC35F2, SLC38A2, SLC39A14, SLC40A1, SLC5A1, SLC5A6, SLC60A1, SLC7A1, SLC7A11, SLC7A8, SLCO4C1, SLIT1, SMAD2, SMAD7, SMARCA2, SMARCC1, SMC2, SMIM3, SMU1, SMUG1, SMURF2, SMYD2, SNAP23, SNRPA1, SNRPF, SNTN, SNX4, SOAT1, SOCS2, SOCS3, SOD2, SORBS1, SORT1, SOX10, SOX2, SOX4, SP2, SPAG5, SPAG9, SPIB, SPINK1, SPINT4, SPRR2B, SPTAN1, SPTBN2, SREBF1, SRF, SRSF1, SRSF3, SRXN1, SS18, SSBP1, SSH3, SSR1, ST3GAL6, ST6GALNAC2, ST6GALNAC4, STAMBPL1, STAP2, STAT1, STAT5B, STAU2, STC1, STC2, STIP1, STMN1, STMN3, STOML2, STON2, STRN3, STX2, STX3, STX6, SULF1, SULT4A1, SUMF2, SUN2, SUSD4, SV2A, SV2B, SYBU, SYK, SYNCRIP, SYTL2, TAB2, TACSTD2, TAF1D, TAF3, TAF9B, TAGLN2, TAL1, TAOK1, TAPBPL, TARDBP, TAS2R10, TBC1D1, TBC1D13, TBC1D24, TBC1D9, TBK1, TBL1XR1, TBX1, TBX5, TCEA1, TCFL5, TCP1, TCTA, TEAD3, TEAD4, TESC, TEX261, TFAP2C, TFCP2L1, TFEC, TFF2, TFPI, TFR2, TGFB1, TGFB2, TGFB3, TGFBI, TGFBR1, TGFBR3, TGFBRAP1, TGIF1, THAP12, THBD, THBS1, THBS2, THBS3, THY1, TIA1, TIAM1, TIAM2, TIE1, TIMP1, TIMP2, TIMP3, TK1, TKTL1, TLR2, TLR9, TM4SF1, TMBIM6, TMED5, TMEM161A, TMEM245, TMEM37, TMPRSS11A, TMPRSS11E, TMSB4X, TMT1A, TNFRSF10B, TNFRSF10C, TNFRSF17, TNFRSF9, TNNI2, TNP1, TNP2, TNPO2, TOM1L1, TOX, TP53I11, TPD52, TPD52L1, TPM1, TPM3, TPM4, TPX2, TRAF6, TRAPPC6A, TREX1, TRIM2, TRIP11, TRO, TRPC6, TRPM5, TRPV2, TSGA10, TSLP, TSN, TSNAX, TSPAN4, TST, TTC27, TTC39A, TTC7B, TTC9B, TTK, TTYH2, TUBA1A, TUBA1B, TUBA1C, TUBA4A, TUBB2B, TUBB4A, TUBB6, TUBGCP3, TWF1, TWSG1, TXNIP, UACA, UAP1, UBA1, UBA5, UBA52, UBA7, UBE2C, UBE2I, UBE2L6, UBE2O, UBR2, UFSP2, UGCG, UGT1A6, UGT2B10, UGT2B15, UGT2B17, ULK3, UMPS, UNC5B, UPP1, UQCC1, UQCRC1, USF1, USP11, USP14, USP31, UTP4, UTS2, VAMP3, VCAM1, VDAC2, VEGFA, VIL1, VIPR2, VKORC1, VNN1, VPS28, VWDE, VWF, WASF2, WASL, WBP1L, WDR62, WDR77, WNT11, WNT2, WNT6, WNT8A, WSB1, WWP2, WWTR1, XAF1, XBP1, XCL1, XG, XRCC1, XRCC5, XRCC6, XRN1, YBX1, YBX3, YIPF6, YLPM1, YOD1, YWHAB, YWHAG, YWHAQ, ZBTB17, ZBTB25, ZBTB35, ZBTB7A, ZC3H13, ZC3HAV1L, ZDHHC5, ZFHX4, ZFP90, ZFPM1, ZFX, ZFYVE1, ZIK1, ZNF22, ZNF318, ZNF367, ZNF438, ZNF462, ZNF570, ZNF573, ZNF585A, ZNF804A, ZZEF1

Column: ADVS-8-2101458-s006.xlsx-S_Table_8_1_TCGA-Unnamed_67
Caption: Supporting Table 8.1  Click here for additional data file
Genes (1663): A2M, AASS, ABAT, ACAA2, ACADL, ACADS, ACADSB, ACO2, ACOT7, ACRV1, ACSL4, ACSL6, ACSM3, ACSS1, ACTC1, ACTL6A, ACTL6B, ADAM23, ADAM28, ADCY8, ADCY9, ADGRA2, ADGRF1, ADGRG3, ADH1C, ADIPOQ, ADM, ADORA2A, ADRA2A, ADSL, AFAP1L2, AFP, AGA, AGBL2, AGER, AGO2, AGPAT3, AGPAT4, AGT, AK2, AKAP13, AKR1C1, AKR1C3, AKR7A2, AKT1S1, AKT3, ALCAM, ALDH1A2, ALDH1L1, ALDH2, ALDH3A2, ALDH9A1, AMHR2, ANAPC10, ANGPTL2, ANKLE1, ANKRD1, ANO1, ANOS1, ANP32A, ANXA2, ANXA3, ANXA5, AOC3, AOX1, AP1M2, AP2S1, AP3D1, APBB2, APC2, APLP2, APOB, APOC1, APOC2, APOD, APP, AQP1, AQP3, AQP4, AQP7, AR, ARAP2, ARFGAP1, ARG2, ARHGAP10, ARHGDIA, ARHGDIB, ARHGEF2, ARHGEF6, ARHGEF9, ARID3A, ARL14, ARL2BP, ARL3, ARL4C, ARL6IP5, ARL8B, ARLN, ARMCX2, ARPC2, ARPC5L, ARSK, ASPH, ASPN, ASS1, ATF5, ATF6B, ATG9B, ATL1, ATP2A2, ATP2C2, ATP5MC1, ATP6AP1, ATP6V0C, ATP6V0D2, ATP6V1A, ATP6V1B2, ATP8B4, ATRX, AURKB, AUTS2, AZGP1, B3GALNT1, B3GNT7, B4GALT1, B4GALT6, BAG2, BAGE, BAIAP2, BBC3, BCAR3, BCKDHB, BCL10, BCL2, BCL2L2, BCL6, BCL7B, BCO2, BDKRB2, BDNF, BDP1, BEST1, BET1, BEX2, BEX3, BIK, BIN1, BIRC3, BMERB1, BMP2, BMP4, BMP6, BNIP3, BOP1, BPI, BRCA1, BRDT, BTN3A2, BUB1, BZW2, C11orf58, C14orf93, C17orf58, C1QB, C1RL, C2CD2L, C2orf68, C3, C5, C5AR1, C5orf15, C8orf33, CA12, CACNA1S, CACNG4, CALB1, CALML3, CALR, CAMK1D, CAMK2A, CAMK2B, CAMK2D, CANX, CAPN3, CARD8, CASP8, CAV2, CAV3, CBFB, CCAR1, CCDC22, CCDC88B, CCDC88C, CCDC9, CCL13, CCL28, CCN2, CCN5, CCNA1, CCNA2, CCND1, CCND2, CCND3, CCNE1, CCNG2, CCNI, CCNK, CCT2, CD109, CD177, CD1B, CD22, CD247, CD34, CD36, CD4, CD40, CD44, CD48, CD58, CD6, CD69, CD79B, CD81, CD83, CD8A, CD8B, CD9, CD99, CDA, CDC20, CDC25C, CDC26, CDC42EP4, CDC45, CDC5L, CDC6, CDCA3, CDCA4, CDCA5, CDCA8, CDH1, CDH11, CDH4, CDHR2, CDK1, CDK2AP1, CDK5R1, CDKN1A, CDKN2C, CDKN3, CDS1, CDT1, CEACAM7, CELF3, CENPA, CENPU, CEP57, CEP70, CEP89, CERT1, CES2, CETP, CFAP95, CFI, CFLAR, CHAC1, CHD3, CHDH, CHGA, CHKB, CHML, CHRDL1, CHRNB1, CHST7, CKB, CKMT2, CKS2, CLDN2, CLDN23, CLEC4C, CLEC4D, CLEC5A, CLIC3, CLTB, CLU, CMC2, CNN2, CNN3, CNOT2, CNOT8, CNR2, COIL, COL11A1, COL17A1, COL25A1, COL4A1, COL4A5, COL4A6, COL5A2, COL6A2, COL7A1, COMMD3, CORO1C, COTL1, COX11, COX7A1, COX7A2L, CP, CPT1A, CRABP1, CRACR2A, CRAT, CREB1, CRHR2, CRIP2, CRISP2, CRK, CRKL, CRLF1, CRYAB, CRYGA, CSF2RB, CSH1, CSK, CSNK1D, CSRNP1, CSTB, CSTF3, CTBP2, CTBS, CTH, CTLA4, CTSB, CTSC, CTSD, CTSE, CTSH, CTSL, CTTN, CTTNBP2, CUX1, CXADR, CXCL1, CXCL10, CXCL12, CXCL17, CXCL3, CXCL5, CXCL8, CXCR4, CYCS, CYP1A2, CYP4A22, CYP51A1, DAB2IP, DBI, DCK, DCLK1, DCT, DCTD, DDIT4, DDO, DDX39B, DEFA1, DEFB4A, DENND4A, DEPP1, DES, DEXI, DFFA, DIDO1, DIRAS2, DLC1, DLG1, DLG5, DMPK, DMRT1, DNA2, DNAAF10, DNAJB11, DNAJB9, DNAJC4, DNASE1L1, DNER, DNM1, DNM2, DOCK10, DOCK3, DOK2, DOK4, DRD1, DSG3, DSP, DSTN, DUSP10, DUSP2, DUSP4, DUSP6, DUSP8, DVL3, DYNAP, DYNC1LI2, E2F3, E4F1, EBP, EDARADD, EDN2, EDNRA, EEF1B2, EEIG1, EFCAB14, EFEMP1, EFS, EGFLAM, EGFR, EGR2, EHBP1L1, EHHADH, EID2, EIF1, EIF1AX, EIF2D, EIF2S1, EIF3B, EIF3H, EIF4A1, EIF4EBP2, ELAC1, ELF4, ELK3, ELOC, ELP5, EMC8, EME1, EMILIN1, EMP2, ENC1, ENG, ENO2, EP300, EPAS1, EPHA3, EPHA7, EPHB3, EPHX2, EPS15, ERAP2, ERBB3, ERCC5, ERRFI1, ERVMER34-1, ESM1, ESR1, ESYT1, ETNK1, ETS1, EVI2A, EVPL, EXOSC10, EXT1, EZH2, F2R, F8A1, FAAH, FABP3, FABP4, FABP5, FAM111B, FAM135A, FAM171B, FAM217B, FAM32A, FAM3C, FAM50A, FANCA, FANCG, FANCI, FAS, FASN, FBN1, FBXL12, FBXO32, FBXW12, FCER2, FCGR2A, FCGRT, FCN1, FEN1, FEZ1, FEZ2, FGF17, FGF3, FGF7, FGFR1, FGFR2, FGFR4, FGG, FGL1, FGR, FIGN, FIRRM, FKBP10, FLRT3, FN1, FOS, FOSL2, FOXG1, FOXM1, FOXN3, FOXO4, FOXP4, FPGS, FPR3, FRAT2, FRG1, FRMD4B, FRZB, FSCN1, FUT4, FXR1, FYB2, FZD10, FZD6, G0S2, G3BP1, GABBR2, GABRB2, GABRG2, GALNT1, GALNT14, GALNT18, GALNT6, GAS6, GATA1, GATA2, GBP1, GCH1, GCLC, GCM2, GCNT3, GEM, GEMIN2, GEMIN4, GEMIN5, GET1, GFAP, GFRA2, GGT5, GGTLC1, GHSR, GJB2, GLCCI1, GLI3, GLIPR1, GLRA1, GLRB, GLS, GLS2, GM2A, GMCL1, GMFG, GNAI1, GNAQ, GNAS, GNAT1, GNB4, GNB5, GNE, GNG11, GNG3, GNRH1, GNS, GOLGA7, GOT1, GPATCH2, GPATCH4, GPCPD1, GPLD1, GPM6A, GPR137B, GPR20, GPR37, GPR6, GPT, GPX2, GPX3, GPX7, GRAP, GRB2, GREM2, GRK3, GSDME, GSK3B, GSTM3, GSTO2, GTF2A1, GTF2H2, GUCY1A1, GYG2, GYPC, GYS1, H2AC11, H2AC25, H2AZ1, H2BC13, H2BC14, H2BC21, H3C10, H3C7, H4C11, H4C2, H4C6, HACD3, HACL2, HADH, HAP1, HBP1, HCK, HCLS1, HDLBP, HEG1, HELLS, HERC3, HERC4, HGD, HJURP, HJV, HLA-DMA, HLA-DQA1, HLA-DQB1, HLA-DRB1, HLA-F, HLA-G, HMBS, HMG20B, HMGA1, HMGB2, HMGB3, HMGCLL1, HMGCS1, HMGXB4, HNMT, HNRNPK, HNRNPL, HNRNPLL, HOXA1, HOXA5, HOXA7, HOXA9, HOXD11, HRAS, HS3ST1, HSD11B1, HSP90AA1, HSP90B1, HSPA13, HSPA1B, HSPB2, HSPB8, HSPD1, HSPE1, IBTK, ICAM1, ID2, IDE, IDH1, IDH3B, IDS, IER3, IER5, IFI35, IFI44L, IFI6, IFIT1, IFIT3, IFNA2, IFNA4, IFNA6, IFNG, IFNGR1, IGBP1, IGF2, IGF2BP2, IGFBP1, IGFBP2, IGFBP3, IGFBP4, IGFBP6, IGFBP7, IGSF6, IL11, IL15, IL15RA, IL18R1, IL1A, IL1B, IL1R2, IL1RAP, IL1RN, IL24, IL2RA, IL4I1, IL4R, IL6, IL6ST, IL7R, IMPA1, INPP1, INPP5D, INPP5E, INSR, IQGAP3, IRF3, IRF9, IRGM, ISCA1, ISG15, ISG20L2, ISL1, ISYNA1, ITGA1, ITGA10, ITGA2, ITGA2B, ITGAL, ITGB3, ITIH1, ITK, ITPA, ITPKB, ITPR1, ITPR2, JADE2, JADE3, JAGN1, JAK2, JMJD8, JPT1, JUN, JUNB, KANK4, KCNIP3, KCNJ5, KCNS3, KCTD1, KDM4B, KDR, KERA, KIAA0930, KIAA1143, KIAA1755, KIF11, KIF21B, KIF4A, KIFAP3, KIFC3, KITLG, KLF1, KLF12, KLF2, KLF5, KLF6, KLF8, KLHDC1, KLHL20, KLHL27, KLHL32, KLRC1, KPLCE, KPNA2, KRT10, KRT14, KRT20, KRT35, KRT8, LAMB1, LAMB2, LAMB3, LAMP1, LAPTM4B, LASP1, LATS2, LCLAT1, LCP1, LGALS1, LGMN, LHX2, LILRB3, LIMA1, LIN54, LIN7C, LIPA, LIPC, LMAN2, LMNB2, LMO2, LMO4, LONP2, LONRF2, LOX, LPA, LPIN1, LPL, LRP1, LRP1B, LRP2, LRPAP1, LRRC2, LRRC41, LRRFIP1, LRRK2, LSM14A, LST1, LTA, LTBP1, LTO1, LYPD6, LYST, LYZ, M6PR, MACF1, MAD1L1, MAGEA9, MAGED1, MAMLD1, MAOA, MAP2, MAP2K1, MAP2K2, MAP2K3, MAP2K6, MAP3K1, MAP3K14, MAP3K3, MAP3K5, MAP4K1, MAPK11, MAPK3, MAPK8, MAPK9, MAPRE3, MARCKS, MAST2, MASTL, MATK, MAZ, MBD2, MBD3L2, MBNL2, MC3R, MCCC2, MCL1, MCM2, MCM4, MCM6, MDFI, MDFIC, MDM2, ME1, ME2, MECOM, MED7, MEF2C, MELK, MEOX1, MFAP4, MFGE8, MFNG, MGP, MICA, MICAL1, MICAL2, MICB, MIDEAS, MIF4GD, MKI67, MLEC, MLLT10, MLLT3, MLPH, MLX, MLXIP, MMP10, MMP11, MMP14, MOB3A, MOGAT2, MOGS, MORF4L2, MPEG1, MPHOSPH10, MPZL2, MRM3, MRPL13, MRPL27, MRPL4, MRPS34, MRS2, MS4A3, MSMO1, MSN, MT1G, MT1H, MT1X, MT2A, MT3, MTA3, MTARC2, MTFR1, MTG1, MTHFD1, MTHFD1L, MTMR7, MVB12B, MYBBP1A, MYBL2, MYCBP, MYCT1, MYD88, MYH9, MYL10, MYL6, MYOG, N4BP2L2, NAPA, NAPB, NAPG, NASP, NCAM1, NCAN, NCAPH, NCK1, NCKAP1L, NCKAP5, NCOA1, NCOR1, NDN, NDUFA3, NDUFB9, NDUFS1, NDUFV3, NECTIN4, NEDD8, NEK2, NELFE, NEU1, NEUROD1, NEUROD6, NEUROG1, NEXN, NFATC1, NFATC2, NFE2, NFKB1, NFKBIA, NFKBIB, NFU1, NFYA, NFYC, NGF, NHP2, NIBAN1, NKX2-8, NLN, NLRC4, NME4, NMRK1, NMT1, NMU, NNAT, NNT, NOAZFP, NOB1, NOL7, NOP10, NOP53, NOP56, NPBWR2, NPPC, NPR3, NPTX1, NQO1, NR0B2, NR2C1, NR2F1, NR4A1, NR6A1, NRF1, NRGN, NRIP3, NRN1, NRXN2, NSA2, NSG1, NT5C3A, NT5E, NTF3, NTN1, NTRK2, NUCB2, NUCKS1, NUFIP1, NUFIP2, NUP205, NUP50, NUP85, NUP93, NUPR1, NUSAP1, NXPH3, OBSCN, OCLN, OCRL, OFD1, OLFML3, OPLAH, OPN3, OPTC, OR10H2, OR10J5, OR2F2, OR51L1, OR52E2, OSBPL1A, OSBPL3, OSCAR, OSMR, OSR2, OTC, OTOP1, OTX2, OXCT1, OXER1, OXTR, P2RX5, P2RY14, P4HA3, P4HB, PABPC1L, PABPC5, PAFAH1B1, PAGE1, PAK5, PAM, PAMR1, PAOX, PARD3, PARK7, PARP12, PARP2, PATL1, PAWR, PCBP1, PCDH7, PCGF2, PCID2, PCK1, PCLAF, PCNA, PCNP, PCNX2, PCOLCE, PCYT1B, PDE1B, PDE4C, PDE6A, PDE7A, PDGFA, PDGFC, PDGFD, PDHA1, PDLIM3, PDZK1, PEG10, PEMT, PER2, PERP, PES1, PEX11A, PFKFB3, PFKFB4, PGD, PGF, PGPEP1, PHACTR2, PHKA1, PHKG2, PHLDA3, PHYH, PIDD1, PIK3C3, PIK3CB, PIK3CG, PIK3R1, PIK3R2, PIK3R5, PIM1, PIM2, PIP5K1A, PIPOX, PIWIL4, PKLR, PKM, PLA2G4C, PLA2G5, PLAAT3, PLAC8, PLAGL1, PLCB1, PLCE1, PLD3, PLEKHA5, PLK1, PLK2, PLN, PLPBP, PLS1, PLSCR1, PLXNA1, PLXNA2, PLXNA4, PM20D2, PNKP, PNN, PNOC, PNP, POLA2, POLD2, POLD3, POLDIP2, POLE2, POLG, POLG2, POLK, POLR2C, POLR2E, POLR2K, POLR2L, POM121, POM121L12, POP5, POU2AF1, PPIB, PPM1A, PPP1CA, PPP1R18, PPP1R1B, PPP1R2, PPP1R3C, PPP2CA, PPP2CB, PPP2R1B, PRC1, PRDM2, PREX2, PRKACB, PRKAR1A, PRKCB, PRKCD, PRKCQ, PRKX, PROC, PROS1, PROX1, PRP4K, PRPF40A, PRPH, PRSS23, PSEN2, PSMA1, PSMA4, PSMA6, PSMB10, PSMB5, PSMB7, PSMB8, PSMC2, PSMC3, PSMC5, PSMC6, PSMD11, PSMD12, PSMD3, PSME2, PSMF1, PTBP1, PTCH1, PTEN, PTGER4, PTGES, PTH1R, PTK2B, PTP4A1, PTPN20, PTPN4, PTPN6, PTPN7, PTPRC, PTPRCAP, PTPRM, PTPRR, PUM1, PURG, PUS1, PYGB, QRFPR, QTGAL, QTRT2, RAB10, RAB11A, RAB2B, RAB30, RAB3GAP2, RAB3IP, RAB4A, RAB5A, RAB7A, RAB8B, RAD21, RAD23A, RAD51, RAD51AP1, RAD51C, RAD54L, RAF1, RAG2, RALB, RALY, RAMP2, RAN, RANBP1, RAP1A, RAP1GDS1, RARB, RASA4, RASGRP2, RASGRP3, RASL11B, RASSF2, RBBP4, RBM14, RBM15B, RBMS1, RBPJ, RBX1, RCBTB2, RDH10, RECQL, RETNLB, RETSAT, REXO2, RFC3, RFC4, RGL2, RGS16, RHOA, RHOD, RHOQ, RICTOR, RILPL2, RIPK1, RNASE4, RNASE6, RND1, RNF113A, RNF128, RNF145, RNF149, RNF8, RNPS1, ROBO2, ROBO4, RPA1, RPIA, RPL13, RPL19, RPL21, RPL23A, RPL31, RPL36AL, RPLP0, RPN2, RPS15, RPS17, RPS19, RPS27A, RPS29, RPS3A, RPS6KA2, RPS6KA6, RPS6KB1, RPS6KB2, RPS8, RPTOR, RRBP1, RRM1, RRM2, RRS1, RSL24D1, RSPO4, RTCA, RUNX1T1, S100A10, S100A6, SACK1G, SACS, SALL1, SALL4, SAMD4A, SAMD9L, SAMSN1, SAP18, SAP30, SARDH, SAT1, SCAMP1, SCCPDH, SCD, SCD5, SCHIP1, SDCBP, SDHA, SDHC, SEC14L1, SEC16A, SEC61A2, SEC61B, SEC61G, SEH1L, SELENOI, SELP, SELPLG, SEMA4A, SEMA4D, SEMA6A, SEMA6C, SERPINB1, SERPINB2, SERPINB5, SERPINE1, SERPINE2, SERPING1, SFN, SGCB, SGCD, SGK1, SGMS1, SGO2, SH2B2, SH2D2A, SHH, SIRPA, SIX3, SKIC3, SKP2, SLC16A2, SLC16A6, SLC1A4, SLC1A5, SLC1A6, SLC20A1, SLC22A3, SLC25A24, SLC25A6, SLC2A11, SLC2A3, SLC2A6, SLC31A1, SLC35A3, SLC35E3, SLC35F2, SLC37A4, SLC39A14, SLC39A4, SLC39A6, SLC43A1, SLC44A1, SLC46A3, SLC4A8, SLC5A2, SLC5A3, SLC6A6, SLC7A1, SLC9A3, SLC9A6, SLCO3A1, SLF2, SLITRK2, SMAD4, SMARCA1, SMARCA2, SMCO4, SMPD1, SMPDL3B, SNAI2, SNF8, SNIP1, SNRPC, SNX1, SNX3, SNX5, SOCS3, SOD2, SOS1, SOSTDC1, SP100, SPDEF, SPDL1, SPHK1, SPHK2, SPOCK1, SPOCK3, SPP1, SPPL3, SPRED1, SPTLC2, SRC, SRF, SRGN, SRI, SRRT, SRSF1, SRSF7, SRY, SS18, SSBP2, SSBP3, SSPN, SSR2, ST3GAL1, STARD13, STAT1, STAT2, STAT5A, STAT5B, STC1, STING1, STIP1, STK24, STK3, STK4, STMN1, STX6, STX7, SULT1E1, SUPT3H, SUPT6H, SV2B, SVEP1, SYNJ2, SYT1, SYT11, SYT17, TAB2, TAF1, TAF10, TAF12, TAF1D, TAF7L, TAGLN2, TAP1, TAS2R31, TBC1D15, TBC1D8, TBL1X, TBL1XR1, TBXA2R, TCEAL3, TCEAL9, TCF7L1, TDO2, TEAD3, TENM1, TENT4A, TENT4B, TENT5C, TERF1, TES, TFAP2A, TFAP2B, TFB2M, TFDP1, TFPI2, TGFB2, TGFB3, TGFBR3, TGM3, THBD, THBS2, THBS3, TIFA, TIMELESS, TIMP3, TINF2, TIPIN, TK1, TLR2, TLR3, TLR4, TLR7, TLR8, TM4SF1, TMBIM1, TMBIM6, TMCO4, TMED3, TMEM106B, TMEM106C, TMEM158, TMEM256, TMEM38B, TMEM40, TMEM47, TMPRSS2, TMSB10, TNFAIP2, TNFAIP3, TNFAIP8, TNFRSF14, TNNC1, TNNT3, TNRC6B, TOB1, TOB2, TOM1L1, TOMM40, TOMM5, TOP1, TOP2A, TOP6BL, TOR1AIP1, TOR3A, TP53, TPD52L1, TPI1, TPM2, TPM4, TPR, TPRG1L, TPST2, TRAF1, TRAF3, TRAF3IP3, TRAF5, TRAF6, TRAP1, TRAPPC1, TRAPPC12, TRH, TRHDE, TRIB1, TRIB3, TRIM10, TRIM47, TSC22D1, TSKU, TSLIG3A, TSPAN33, TSPAN5, TSPAN6, TTC3, TUBA1A, TUBA4A, TUBB3, TUBG1, TUG1, TULP3, TXK, TXN, TXNIP, TYROBP, UAP1L1, UBA3, UBA52, UBA6, UBD, UBE2C, UBE2N, UBE2T, UBXN1, UBXN2A, UCHL3, UCK1, UCP2, UGCG, UGT2A1, UGT2B15, UGT2B4, UGT2B7, ULK2, UNC5D, UPK3B, URB1, URI1, USP11, USP28, USP34, USP9X, UTP15, UTS2B, UXS1, VAMP3, VAMP8, VAT1, VCAM1, VCAN, VDAC1, VDAC3, VDR, VIP, VIPR2, VMA21, VNN1, VPREB3, VPS28, VPS37B, VPS9D1, VTCN1, VWA5A, WARS1, WDR18, WDR20, WNT2, WNT2B, WNT4, WNT6, WNT7B, WNT9A, XPOT, XRCC3, XRCC6, YARS2, YBX1, YKT6, YPEL2, YTHDF1, ZBTB10, ZC3H15, ZCCHC13, ZFAND5, ZFP36L2, ZFPM1, ZFR, ZFYVE16, ZFYVE9, ZMYM6, ZNF132, ZNF146, ZNF205, ZNF215, ZNF274, ZNF329, ZNF410, ZNF443, ZNF454, ZNF516, ZNF529, ZNF667, ZNF746, ZNF75D, ZNF76, ZNRF3
